Paper: PMC12648050
Source: Rummagene, which extracts columns of genes from supplementary tables. Genes are given as human symbols even where the study used another organism, and not in the table's order.

Column: main.nxml-Table_1-Target
Genes (6): TLR3 TLR4 TLR5 TLR7 TLR8 TLR9
